Gene lists read by software from the paper's tables and supplementary files (Rummagene). Names were converted to human gene symbols, whatever the organism studied; row order is not kept.

Genes (8): TBP, ATXN7, ATXN2, ATXN3, HTT, ATN1, CACNA1A, ATXN1
Column: metabolites-14-00320.nxml-Table_1-Gene

Paper: PMC11205831
